Paper: PMC8455824
Gene lists read by software from the paper's tables and supplementary files (Rummagene). Names were converted to human gene symbols, whatever the organism studied; row order is not kept.

Column: fbioe-09-659742.nxml--Gene_name; Table1.DOC-0-Gene_name
Caption: dentin matrix protein 1 (DMP-1), dentin sialophosphoprotein (DSPP), LC3B, and Beclin-1 are shown in **Table 1**  The primers for the reference genesGAPDHALPOCNCOL-1DSPPDMP-1Beclin-1LC3B
Genes (5): BGLAP DMP1 DSPP GAPDH MAP1LC3B
